Paper: PMC2688934
Gene lists read by software from the paper's tables and supplementary files (Rummagene). Names were converted to human gene symbols, whatever the organism studied; row order is not kept.

Column: gb-2009-10-4-r43.nxml--Gene_symbol
Caption: mammals. The 25 most divergent milk proteins across placental mammals are presented in Table **3**  Highly divergent milk proteinsCSN1S1GNASCSN3MUC1CSN2RAB10SCAMP2AHSGIgMPIGRKRT9CD14RAB7APGLYRP1FGAAPOBAPOEMFGE8TLR4LALBAMUC15MSR1TLR2ALBCHI3L1
Genes (24): AHSG, RAB10, FGA, APOB, GNAS, MUC15, CSN2, TLR2, KRT9, APOE, CSN3, MFGE8, CD14, ALB, PIGR, MUC1, MSR1, LALBA, CHI3L1, TLR4, CSN1S1, PGLYRP1, SCAMP2, RAB7A
